Paper: PMC7732308
Gene lists read by software from the paper's tables and supplementary files (Rummagene). Names were converted to human gene symbols, whatever the organism studied; row order is not kept.

Column: aging-12-103624-s006..docx-0-Unnamed_1
Caption: database to study immune infiltrating marker sets and performed correlation analysis for further investigation (**Supplementary Table 11**)
Genes (103): ADAM28, ADRM1, AHSA1, AIF1, AIM2, ARHGAP25, BACH2, BASP1, BIRC3, BLK, BRIP1, BTNL8, C1GALT1C1, C5AR2, CASP5, CCL1, CCL14, CCL20, CCL21, CCL23, CCL4, CCNB1, CCR7, CCT6B, CD180, CD19, CD27, CD300LB, CD37, CD4, CD69, CD79B, CDA, CETN3, CHST15, CLEC17A, CLEC9A, CNR1, CNR2, CR2, CREB5, CRYBB1, CSE1L, CXCR1, CXCR2, DUSP2, EIF4A1, ESCO2, ETS1, EXO1, EXOC6, FCRL2, FES, FFAR2, FPR2, FRAT2, FRMD4A, GASK1B, GEMIN6, GNG7, GNLY, GPR27, GPT2, GZMA, GZMH, GZMK, HAL, HK3, HLA-DOB, HNMT, HRH1, IARS1, IL2RB, ITK, KIF11, KNTC1, MAK, MICAL3, MMP25, MPZL1, MS4A1, MS4A2, NKG7, NME8, NUF2, PIK3IP1, PNOC, PRC1, PSAT1, PTRH2, RGS1, RNASE2, RTKN2, S100A12, SAMSN1, SELL, SLC15A3, SPIB, STEAP4, TCL1A, TIMM13, TRAT1, VNN1

Column: aging-12-103624-s004..docx-0-Gene
Caption: further examined genes with changes occurring with POC1A deletion in STAD, revealing 212 genes (**Supplementary Table 7**)
Genes (175): ABHD14A, ABHD14B, ABHD6, ACOX2, ACTR8, ACY1, ALAS1, ALS2CL, AMIGO3, AMT, APEH, APPL1, ARF4, ARHGEF3, ARIH2, ASB14, ATRIP, BAP1, BSN, CACNA1D, CACNA2D2, CACNA2D3, CAMKV, CAMP, CCDC51, CCDC66, CCDC71, CDC25A, CDHR4, CELSR3, CHDH, CISH, COL7A1, CRIPTO, CSPG5, CYB561D2, DAG1, DALRD3, DCAF1, DCP1A, DENND6A, DNAH1, DNAH12, DNASE1L3, DOCK3, DUSP7, ELP6, ERC2, FAM107A, FAM3D, FBXW12, GLT8D1, GLYCTK, GMPPB, GNAI2, GNAT1, GNL3, GPR62, GPX1, GRM2, HEMK1, HESX1, HYAL1, HYAL2, HYAL3, IFRD2, IHO1, IL17RB, IL17RD, IMPDH2, INKA1, IP6K1, IP6K2, IQCF1, IQCF2, IQCF3, IQCF5, IQCF6, ITIH1, ITIH3, ITIH4, KCTD6, KIF9, KLHDC8B, KLHL18, LAMB2, LRRC2, LRTM1, LSMEM2, MANF, MAPKAPK3, MON1A, MST1, MST1R, MUSTN1, MYL3, NAA80, NCKIPSD, NDUFAF3, NEK4, NICN1, NISCH, NME6, NPRL2, NT5DC2, P4HTM, PARP3, PBRM1, PCBP4, PDE12, PDHB, PFKFB4, PHF7, PLXNB1, PPM1M, PRKAR2A, PRKCD, PRSS50, PTH1R, PTPN23, PXK, QRICH1, RAD54L2, RASSF1, RBM15B, RBM5, RBM6, RFT1, RHOA, RNF123, RPL29, RPP14, RRP9, SCAP, SELENOK, SEMA3B, SEMA3F, SEMA3G, SFMBT1, SHISA5, SLC25A20, SLC26A6, SLC38A3, SLMAP, SMARCC1, SPATA12, SPCS1, SPINK8, STAB1, STIMATE, TASOR, TCTA, TEX264, TKT, TLR9, TMA7, TMEM115, TMEM89, TMIE, TNNC1, TRAIP, TREX1, TUSC2, TWF2, UBA7, UCN2, UQCC5, UQCRC1, USP19, USP4, WDR6, WDR82, WNT5A, ZMYND10, ZNF589
